Paper: PMC3832776 (part 1 of 2)
Gene lists read by software from the paper's tables and supplementary files (Rummagene). Names were converted to human gene symbols, whatever the organism studied; row order is not kept.

Column: 10549_2013_2743_MOESM2_ESM.xlsx-HCC1143_sortings-Unnamed_4
Caption: Supplementary material 2 (XLSX 1179 kb)
Genes (871): FGFBP1, FGD3, LOXL3, ZNF165, CAVIN2, ADGRB2, NRIP1, STEAP1, TCEAL9, GRHL3, ST6GALNAC5, LAMC1, LIPH, LAMP2, BCAR1, ABLIM1, FOXF2, ADGRA2, CDK14, TPD52, PPP1R13B, PIM3, HEG1, RPL27A, SLC16A2, RFTN1, RAB8B, TOB1, ICA1, ADAMTS1, ABTB3, RGS10, S100A14, BTBD3, PTX3, TNFAIP6, TLE1, UBE2T, SNAI1, DNASE1L1, PDE3A, GP9, MYEF2, LDLRAD4, CDH1, ADA, ACP6, HTRA3, SMAD3, TUBB6, OCIAD1, COMTD1, PRSS12, SPOCK1, DIP2C, C5orf15, MICAL2, PCDHB10, ADGRG6, ABLIM2, S100P, RGS2, JAK2, EDIL3, PLTP, FGF13, COL6A2, CP, STON1, HSD11B2, RECK, CTNNAL1, TSPAN13, SPART, LY6D, FOSL2, NPR3, POR, OSMR, ARHGAP22, ANKRD6, CKS2, DYNC2I2, MFNG, NR2C2AP, SYNGR2, SNTB2, TSPAN3, SEC62, DACT1, ICAM1, CARD14, NFKBIZ, TGM2, RDM1, RLN2, FAP, STARD4, TARS3, LTBP2, S100A2, GLS2, FERMT1, KRT14, GSTP1, PEA15, RCAN3, HINT3, ID3, FN1, TSPAN5, ZNF256, MME, KRT6A, PACSIN1, MAP7, DCN, RFK, CPAMD8, FAM110A, MB, KLF4, TENM2, ZNF398, VCAN, PCDHB9, NOTCH2, ZNF133, GAL, HOXC13, HMOX1, CGREF1, DNAJC12, CFHR1, CSTB, STX2, CRYBG2, GPRC5A, KRT15, PKIG, OBP2A, FKBP7, FOXD1, CYBRD1, PTAFR, HAS2, LSR, RAI14, CLDN7, AQP3, KRT13, FDX1, TLR5, IL17RB, TFCP2L1, BEX4, CCNG1, TRIM2, DLG1, MPP7, MRPS5, ARHGEF16, CTSF, SCML1, SLC20A1, PROS1, FBXO2, TOX2, B3GNT5, PHTF1, SLC27A3, SGSH, ASNS, PKP3, ROPN1, RAB29, TNFRSF18, RGS20, GCA, IGSF9, LAMC2, RBP7, COL5A1, SATB2, GLDC, IL7R, RAB11FIP5, DCBLD2, CDH2, SERPINE2, EPS8L2, CFH, EFNB1, CYP4X1, TACC1, DGAT2, CD99, CCN4, TMPRSS3, CDH19, RASGEF1A, ANK3, UGT8, LAMB3, RAB3IP, TGFA, RNF144B, CGN, TERT, CASP1, DEPTOR, CALB1, BACH1, ACKR3, ANKRD29, TCEAL1, PRSS8, SOD2, HCK, KIF21A, HECA, SORL1, ELL3, FGD6, MBOAT1, OGN, ASCL2, CHDH, MISP, ZNF436, ZNF226, CDKN2A, DUSP1, CNIH3, CFL2, FOXN3, PLOD2, EXT1, C6orf15, TIMP1, SERPINB4, KLK1, AGL, CORO1C, MYO6, KCNK1, MTMR9, NME4, NPTX1, COL9A3, EDN1, CTSB, SHISAL1, ARHGEF5, B3GNT6, ITGB4, GLIPR1, CYP26A1, SGK3, AIF1L, FAM20C, PRSS23, VEGFC, MARCKS, BDNF, CAMK1, ZEB1, KRT9, HMGN3, SERTAD4, CXADR, HEY1, NDUFC1, ZNF573, TRIB3, ACP5, FRMD6, BMERB1, C1S, PCSK9, SURF6, TNC, IFI27L2, HACD2, TMPRSS5, PLA2G7, LHFPL6, GNG11, ALDH2, RASAL1, LEMD1, KIAA1191, EDEM3, CYP26B1, RNASE1, LTBP1, SLC34A2, HOOK2, SECTM1, SLC4A11, DHDH, SLC20A2, AKAP1, FGF2, APOBEC3B, CD99L2, RASSF7, CXCL10, ITPR1, CTHRC1, SHANK2, SYTL1, DAGLA, PLAT, PMEPA1, SHC4, NNMT, MIA2, TCF7, RRAD, ADGRG1, STRBP, NREP, BLMH, CEACAM1, PKM, WASF1, NDUFA7, SLC9A5, STC2, PLSCR1, ENTPD6, SMIM3, PSG4, CFAP298, PNMA1, NAV1, KRT6C, INHBA, PSG5, FBN2, DCLK1, NPC1, SH3YL1, IMPA2, FSTL1, ZDHHC9, TSPAN6, HOMER3, IFNLR1, SERPINE1, DZANK1, SFRP1, FXYD3, CDS1, RTL3, ITGB5, PDIK1L, OMA1, NEBL, BOLA1, DAAM1, AKR1B10, LUM, RIPPLY3, SLC52A3, FZD3, CDH13, POLR3F, CCDC80, SEC31B, PROCR, MST1R, TENT5A, KRT17, RASGEF1B, DISC1, DEFB1, SLIT2, PLAAT3, F11R, MFAP3L, C2orf15, AQP5, TRIM29, ARAP2, KRT19, ADM, TTYH1, GNE, SFRP4, IGFBP7, MYEOV, CCL28, SLITRK6, TGFBI, TMEFF2, CLDN1, SLC22A5, EPDR1, MAP1B, FBXO16, HDGFL3, SALL4, EMP3, DPF1, IFI16, SLC18B1, HOOK1, EPCAM, GLIS1, ZBTB1, MAGEH1, CHST6, CAP2, WNT11, ENPP1, MARVELD3, ITGA11, NPY1R, FRMD3, UCHL1, EIF5A2, EGF, PRKCA, PRRG4, ADGRF1, ABLIM3, TFPT, SLC11A2, PROM1, PSG6, IDO1, MOB3B, METRNL, AGPAT1, SUSD2, E2F7, RERG, PCDHB2, RNF114, RAB11FIP4, ADAMTS5, LRIG1, DNER, SERPINF1, TMEM184C, FZD6, PSAT1, CYB561A3, PYGB, GUCY1A1, ZCCHC24, BMP4, NHS, GSN, PELO, CRB3, KRTCAP3, COL8A2, CLMP, PLEKHA6, LIG3, CPA4, PPARGC1A, ABCA1, TWIST1, SALL2, SACK1D, F2RL1, BSPRY, PELI1, LAMP3, INHBB, PREX1, CA2, NRG2, PTPRF, TMTC1, LAMA3, DSP, RAB3B, TTC7A, AP1S2, IKBIP, COLEC12, PLS1, DOCK1, PDZD2, DHRS7, REPS2, DISP1, NFATC1, PAX6, LOXL2, LIX1, MAN2A1, SPINT1, VSNL1, EPHA1, CCL13, NOTCH1, LYPD3, UGDH, GALNT1, OAT, ARHGEF28, ANXA5, NCOA7, AXIN2, STRADB, UBXN8, ELMO3, DAPP1, KHK, MAN2A2, IGFBP6, EFNA4, AOX1, CMTM7, GALNT10, CCDC88C, WDSUB1, IL1RN, OVOL2, DOK5, ECM1, PPL, SORD, CHST2, MPRIP, LCN2, TGFB2, ATF5, CCN1, SOSTDC1, ADAM12, WNT5B, TNFRSF14, PCDHB11, IFIH1, JUP, LTB, KRT18, GPER1, GBE1, MYO5C, AMOT, PLAAT2, PAPSS2, C19orf33, RAB25, HARS2, CD82, ENTPD2, PARD6A, JAG2, GFPT2, SPINK2, MKKS, SYTL4, PPP2R5A, LZTS1, NCALD, PDGFRA, BMP6, CA8, CBY1, SLC2A14, BEX2, NDRG1, NKD2, CUL4B, KRT5, GLS, SULT2B1, TNFRSF10B, GRB7, PDZK1IP1, SHOX2, TP53TG5, JAM2, PLEKHO1, LLGL2, ANKRD12, KREMEN2, PKIB, GCSH, SPOCD1, MAP1LC3B, RTN4R, ZEB2, DYRK3, OCLN, EPB41L4B, ERBB3, GRHL2, GPR160, DPYSL3, SPARC, HS2ST1, SULF2, DKK3, PILRA, SLC44A2, RAB24, MGP, PRSS22, ST6GALNAC2, PKP2, IL18, B3GNT3, AGPAT3, CA12, ZNF521, ART3, CD8A, TNS4, LAMP5, NECTIN3, SNX10, GABRP, DIAPH2, FA2H, ACO1, HERC5, DIXDC1, REEP2, PEPD, COL17A1, ZNF426, PDGFB, FOXC1, HSPA13, CRABP2, YPEL4, USP43, PAK6, MIA, EPS8L1, ALDH1A3, SFN, YBX2, PSMB4, TMPRSS2, TJP2, SASH1, SAV1, COCH, SLCO2A1, ESM1, CFD, CTSV, FMN1, GALNT2, DHRSX, LGALSL, ATP1B1, PERP, FAS, CCNDBP1, PHF2, FRAS1, NAP1L3, FLNC, GSTM3, GDA, SOX2, CLDN3, AREG, HSD17B11, ELF3, ITGA4, FRYL, MATN2, ENO2, NHSL3, THOC3, ITGA6, PCDHB14, MAGED4, VTCN1, MMP14, EPS8, IFT38, CH25H, C1R, ZFHX3, TG, MAPK13, PPP2R3C, AZGP1, UNC5B, ASB2, CHODL, ZDHHC23, IL23A, LAD1, TPST1, MAL2, ESX1, FOXP1, TC2N, GFOD1, PCNX1, CMTM3, XK, NMT2, FGFR2, GBP2, HTRA1, MOCOS, BMP5, CCN2, BHLHE41, PPFIBP1, DUSP5, EYA2, AP4B1, MPZL2, APH1B, P3H1, VAV3, F3, ST14, MLPH, ANXA3, KIAA1217, TPD52L1, EIF3D, LRP12, QSOX1, KLK8, AQP1, NR2F1, GALNT3, NKX3-1, GRK6, HIVEP2, MAN1C1, PLAC8, TLR1, CLEC11A, WNT5A, VAMP8, MRPS6, SMPDL3A, OBP2B, KRT8, CTSL, COL6A1, TTC12, EFNA1, PTGER2, SH2D3A, PCDHB13, GRB14, HRH1, EID1, CCR1, FZD4, MEX3B, F12, ARK2N, RGS9, TFPI, ATP6V0A4, SACS, KCNK5, PRKAR2B, CX3CL1, MAT2A, NAT14, HHIP, REPS1, PJA2, CNRIP1, GSDMC, LRRN1, NFIA, C1orf116, MICALL2, CNTN1, MRPL23, VAV1, SEC22B, MPP1, NOXO1, CDH11, LY96, E2F5, PRSS16, SIRPA, OSTM1, TGFB3, ADD2, LPAR2, LIFR, BEX3, PRCP, CDC42SE2, CD9, TASP1, KRT16, DNAJB5, EMILIN2, FBXL16, SNX5, DAB2, IGFBP2, FAM3C, SLC38A6, CYP2S1, SHC2, IL6, SLC25A40, CLEC2B, CHMP4C, PATJ, RCN1, MYO5B, TST, TP53INP1, CDH3, CXCR4, DLX2, TPCN1, ECHDC1, INPPL1, CPEB1, CXCL5, SNAI2, SMOC2, SGK1, ZNF219, KLK11, IFNGR1, LYN, LAPTM4B, CLDN4, HIP1R, RAB17, CSRP2, CD59, SMARCA1, SLPI, HERPUD1, STARD3NL, EPN3, GJA1, CASP4, UST, PCTP, ARL4D, CADM1, PLPP3, WNT6, LRP1, FLRT2, HBEGF, ITGA5, ABHD11, EPPK1, NID1, SLC2A3, SPHK1, BIK, FLI1, AP1M1, MAP4K4, FABP4

Column: 10549_2013_2743_MOESM2_ESM.xlsx-HCC38_sortings-Unnamed_4
Caption: Supplementary material 2 (XLSX 1179 kb)
Genes (906): SCG2, KRT7, FZD10, MCM10, FLNC, CPE, SYNC, DBN1, ATP2C1, KRTCAP3, F2RL1, CYP26B1, ABHD12, CCDC80, NID2, LHFPL6, LYPD1, GDF15, RASL10A, MTUS1, G0S2, SAT2, LAT2, LYAR, PKIB, DNAJB1, NPTX2, RARRES1, WWTR1, DDX39A, GRAMD2B, MMP11, SYTL1, RFC2, HSD11B2, DPH2, SAT1, PDE10A, PMP22, ELK3, CLDN7, GAL, ICA1, RLN2, SYT11, RAB31, CST6, P3H2, JUP, MME, PLPP1, CD59, CADM1, SGK1, IDUA, H2BC9, SGSH, EN1, KCNN4, PRKAR1B, KRT16, ZMYND19, TMEM38B, IER5L, PDGFRA, STARD10, MAFB, TYMS, FOSL2, ZFYVE1, PLS1, CRYAB, THBS3, TENM2, F12, ABCC3, ERO1A, NPR3, EBF1, DOCK4, G6PC1, LLGL2, COL4A1, CCDC8, IGFBP6, PRSS16, KRT19, CEACAM1, FAM89B, FAM234A, KRT13, C1R, PCDHB6, ARHGAP10, SIPA1L1, TRIB2, TRIM29, SPINT1, TGM2, MAGED2, TNFRSF25, TGFBI, NPHP3, FGFR1, CD44, COL1A1, ALDH1A1, SOD3, LRRC1, PHF21A, CDH1, LHX2, SLC9A9, CXCL12, CD33, CSTA, PNRC1, EGR2, RPS24, OASL, CPEB1, TOB1, CLGN, ACTA2, UBL3, CGN, RTKN2, MB, SIPA1L2, ROM1, KCNE4, SERPINE1, TRIM2, STYK1, GNG2, SOX11, CD99, CLYBL, YPEL5, DMKN, CDS1, AP1S2, GFOD1, OGN, XK, CGA, SCARF2, ZNF469, KIFC3, LIN7A, SLIT2, ATP5IF1, MEX3B, KIT, BTN2A1, CDKN1C, PLEKHB1, PRKCD, PSD, TJP2, LRRC8B, SLC38A6, NUAK1, GRB7, ADH5, EMP3, MATN3, KRT5, CKAP4, PIGZ, MTSS1, P2RY2, GGCT, SRPX2, ZNF551, EFNB2, AP1AR, SSTR1, CYP24A1, STOM, FGFBP1, MARVELD3, SELENOP, RIT1, LYN, CXADR, IFI30, KLK5, AGMAT, ZEB1, HTRA3, MYO6, SOX4, CRLF1, DDIT4L, PALM, EDIL3, NXF2, MYO5B, ST14, FMNL2, EVI5, CD9, DET1, CGREF1, PRSS8, RHOU, SLC22A23, HMX1, NREP, FGFR3, ADAMTS5, ARNT2, UBE2E2, GRHL1, ANKRD22, S100A14, METTL27, SPTSSB, ENPP1, MYO5C, FRMD6, DPYSL2, FOLH1, SERPINB5, ALDH1A3, MAPRE2, FAM171B, S100A16, VPS18, ABCA1, ETV1, WNT2B, ITGA2, PCDHB11, RHOBTB1, LRRC20, MYB, GLS2, TSC22D3, PRLR, BCL3, WWC1, SPON2, S100A2, IRS1, HRK, MCOLN3, DPP4, IGFBP7, GJB6, RAB33A, TRPM4, GATM, ADGRB1, HSPB8, PCDHB16, EID2, CPXM2, MAN1C1, ID4, DACT1, SLC26A11, KCTD12, POLR1G, MPP1, EYA1, TMPRSS2, AK8, SEMA3A, TTC7A, FSTL1, TIMP1, SIN3B, DRC11, NFE2L3, VASH1, MEST, STXBP5, LY96, PKNOX2, LRP1, SPARC, ANXA9, CDKL5, EPCAM, ACTG2, PIWIL2, NR0B1, TESMIN, SMO, PPP1R13L, ARID5A, IFNGR2, LOXL3, KBTBD6, DHCR7, FSTL5, LGALSL, SLC7A5, TP63, GALNT2, RAMP1, PTP4A1, FOXF2, SORCS2, VN1R1, HSD17B11, PTGER4, PLTP, RND3, FERMT1, GPRC5A, RELL2, FOXD1, PRDM13, ANXA6, C5orf15, GALNT14, FKBP14, KCNJ10, CAVIN3, SMARCD3, AKR1C3, TFPI2, ARHGAP6, SPAG1, GABRQ, GRB14, SERF2, WNT5B, CHST15, DDR1, PROM2, N4BP2, BRAF, CRYBG2, ACSL4, EPHB6, IFI16, NT5E, IGSF9, PCSK1, SH2D3A, ITGB5, CFH, SLC39A13, SH3YL1, LRP12, LXN, DECR1, WIPI1, CD3G, F2R, NUCB2, TMEM204, SLC7A8, DHRSX, GPER1, AIF1L, OSBPL3, SLA, LRCH2, RFTN1, LTBP3, PLCB1, COXFA4L3, RASSF2, PERP, SULF1, ATP10A, AKAP12, DPYSL3, USP3, CHN1, COL4A6, COL18A1, IGFBP4, MAGED4, GSDME, CYP2J2, AFG2B, BARX2, MFAP2, AREG, MAL2, PTGFR, RNASEH2A, TFPI, MCM7, SETBP1, EMILIN2, MARVELD1, SPART, SEMA3E, SLC43A1, CDH18, BMAL2, GRB10, SERPINE2, DIS3, SDC2, COL1A2, FLNA, TOX2, PRSS12, STAU2, BAMBI, BNC2, DCHS1, DSP, ADCY1, NDP, GAS6, PTHLH, AMIGO2, SOCS3, ADK, CCN2, SLC20A1, PRKAR2B, TP53INP2, LAD1, KLHL24, KREMEN2, GSR, OTOS, ERMP1, ANXA5, BBOF1, IGFBP3, EXOSC5, FKBP7, OVOL1, TMEM8B, HLA-DQB1, NLRP2, KYNU, ANXA8, LRRN1, CTSV, EGF, JARID2, DSG3, LMLN, TMSB10, B3GNT5, PDPN, NID1, SUN1, PTBP3, SNAI2, SLC40A1, IFIH1, SQOR, PCTP, COL6A3, SHC2, TCEAL9, CAPRIN2, LAMB1, FEZ1, PRSS22, OCLN, RAD51, ABRACL, CHMP4C, NR2F2, EXTL2, DMGDH, IRAK4, TTYH3, FZD5, GAREM1, P2RX5, ADAMTS1, LRRC8D, LURAP1L, HMCN1, PDK4, FAM110A, VCAM1, PCDH17, MRAS, FN1, GBE1, HACD2, YBX2, RBL1, SFRP2, F11R, CRYGS, TAFA5, PRKCH, GPR160, FGD4, FGF2, SLC38A2, ATL1, IL4R, MAPK13, EPB41L3, HOXB6, TNFRSF19, MLLT11, COMTD1, KCNJ3, PIEZO2, ADRA1B, CNRIP1, SPRY2, MAPKAPK3, TACSTD2, MISP, STMN3, CD24, BMERB1, TGFA, TNC, FGL1, S100A4, ZBTB22, IGFBPL1, COTL1, IGFBP5, EMB, DSCAM, BSPRY, TCIM, CARD6, DKC1, ITPR3, BMP7, HDGFL3, ZNF165, DPYSL4, ADGRA2, ANGPTL2, CLEC11A, ITGBL1, PTGES, LAMA4, ITGB6, PRRX2, TRO, RCC1, EPN2, TM4SF1, DIAPH1, FANK1, NAV1, COL4A2, PRKD1, CDH11, DENND2B, SCG3, MMP14, RAB17, ARTN, SAP30, GLIPR1, STX2, LCP1, IPO9, COLEC12, FNDC4, TPD52L1, SORD, ZFHX3, COXFA4, SNED1, NAP1L3, COL5A1, ADARB1, EIF5A2, NDRG2, TUBA4A, OSTF1, IFT38, TMEM184B, KIF21A, LSR, TAMALIN, FBN1, IL2RG, COL5A2, RBMS3, LMO2, SERHL2, GPRC5C, ANTXR2, BHLHE40, KIF3C, CASK, OXCT2, SPAG8, SRSF8, ANXA3, DUSP2, MARVELD2, HOOK2, DKK1, ST6GALNAC3, TGFB3, CMTM7, CUL4B, SLC7A11, DNASE1, LAMB3, SH3BGRL, ZCCHC24, CTNND2, IGF2R, PKP3, EPN3, CH25H, NNMT, CLDN4, FBN2, UGT8, LAMP3, CLIC2, PTPRF, P3H1, RAB25, BEX1, GNE, TGFB1, POSTN, SNPH, BEND7, RPS6KA1, TBL1X, H2BC11, AHR, SLPI, PLOD2, SLC10A4, QSOX1, ZIC2, VIL1, OLFML3, TSPAN2, C1GALT1C1, CLCA2, CRABP2, CTBP2, PAOX, FAS, KRT14, KIAA0408, IFI44, PJA1, ARMC10, PHLDA1, ZC4H2, FOXD2, LAMC2, EPAS1, PDCD6, BASP1, SLC12A4, OGDHL, MIA, ARHGEF16, ENPP5, PIK3CD, COL8A1, ANK3, METRNL, ARHGEF19, UCK2, NECTIN3, EPHA1, PLEKHO1, DISC1, FST, GYPC, TENT2, BCAT1, FBL, CALD1, GALNT1, CPN1, MICAL1, ADIRF, ENPP2, NQO1, CAP2, DEFB1, CMTM3, HTRA1, LRIG3, MPZL2, WNT5A, SFN, MST1R, OVOL2, CLSTN2, ZMYM2, CXXC4, RTL3, SLCO2B1, SLC25A21, PCDHB2, CD99L2, RIPK4, CYB561A3, TFAM, FOXL2, HERPUD1, SARM1, ZNF580, LYPD3, HEY1, DGLUCY, PPP2R5A, CILP2, PLEKHG2, GALNT3, TNS3, HOXC13, RCSD1, DHRS1, CABLES1, H2BC12L, MYBBP1A, TSPYL5, C14orf132, SESN3, APOH, GJC1, ENTR1, ZNF232, KCNK1, S100A11, SLC25A19, PPP1R14C, PLCG1, GPC1, DOCK1, SLC43A3, CHST2, SYNGR2, COL3A1, TYSND1, NHS, GABRE, RLN1, DAAM2, GP1BB, C1S, VIM, C2orf15, ADAM12, PCDH18, KIRREL2, LRRN2, THOC3, CSF1R, MAGEH1, BRI3BP, PTAR1, ELL2, RCAN2, CDCA7, EXPH5, FADS1, ZNF554, ACVR1, LIG1, THG1L, ZBTB3, TP53INP1, ROBO1, AXIN2, CRYBA2, EFNA1, PLAAT4, HMOX1, NHERF1, PLEK2, BTBD1, TRAF5, CPQ, RHOV, LAMC1, WNT10B, MCTP1, GREM1, IRX5, VWA1, TICAM1, FBXO15, NR2F1, MAP7, TMC6, EPS8L2, UIMC1, KRT23, BLVRA, NSG1, MAP1B, BMF, IL15RA, MBOAT1, POLA1, DYRK3, LOXL2, MCOLN2, PTGIS, KRT15, TSPAN4, BCHE, SMOC2, PCDHB4, KCNJ2, BDNF, KIF26A, MAGED1, MOCOS, CDH2, CSGALNACT1, PLPP2, UGDH, PIGW, CLDN3, UBQLN2, RNASE4, ETV5, CSNK1E, PGM2, GNAZ, STK39, ABTB2, CXXC5, PCBD1, ATP8A1, MLPH, DAB2, DOCK8, CDH3, RPS4Y1, HLA-DMB, COL12A1, L3MBTL3, SPARCL1, JAG1, FUT1, KLF9, PTPRM, OLFML2B, ST3GAL5, PDE3A, BBS4, LBH, SPINT2, FJX1, TASP1, CXCL1, GFPT2, NSMF, JAM3, MGP, TFCP2L1, NLGN1, LAMA2, NAT14, WDR4, GGT5, EPM2AIP1, TBX3, GNG11, CLIP1, PCSK5, GSTM3, GRHL2, RSPO3, KLK10, MAOB, SMAD7, SSBP2, S1PR3, TBC1D13, RGS4, COL15A1, PRRG4, PLCE1, SALL2, RGCC, TIMP2, HEG1, PUS1, ACKR3, GJA1, BEX2, HHIP, GULP1, PON3, CLMN, IKBIP, PPARGC1A, CRB3, PCDHB14, GPR87, WDR47

Column: 10549_2013_2743_MOESM2_ESM.xlsx-SUM149PT_sortings-Unnamed_4
Caption: Supplementary material 2 (XLSX 1179 kb)
Genes (692): IRF6, SLC44A1, KCNG1, CXCL1, BCL6, TP53I11, SAMSN1, PKP2, P4HA3, FLRT3, BACE1, CAPZA2, SCOC, IFI16, CIITA, SCARB1, KLF9, P3H1, SQOR, TGFBI, FBXL12, PFN2, DPYSL3, CDKL3, ANXA3, RAP1GAP2, ID3, TCF20, CXCL5, CD300A, FXYD3, PROSER2, APBB3, CALM2, LAD1, TPD52L1, GFOD1, SLC26A2, FUT1, FMNL2, RHOH, MANSC1, FXYD2, FUT8, MYO6, RGCC, FSCN1, ADAM17, ETNK1, PTPN14, SCPEP1, HARS2, LRRC1, DACT2, TBC1D10A, SV2B, CASP6, IL1RN, SCHIP1, IFT122, ADGRG1, RCBTB2, XDH, IRF2BP2, KRTCAP3, ADAMTS9, PCDH18, STRBP, ATP2B1, ADM, GALNT5, FBLN2, CYBA, IPO9, S100A14, RAD51AP1, GABRE, ABLIM1, WNT5B, FGD4, GRHL2, CUL4B, TC2N, ANKRD22, MCM3AP, RCHY1, EID1, TASP1, NOC3L, REPS1, PCBP2, CYP2J2, PLCE1, SEMA3B, CHML, ARAP3, NDUFS7, ELOVL4, CAPN2, HOOK1, GIGYF1, VSNL1, UTS2, TUBE1, DUSP23, CST6, CD70, CYB561D2, SPINT2, SLC2A10, FAM43B, TARBP2, FOLR1, PCCA, CDC42SE2, KLF5, FKBP7, GREB1, ATF5, OGN, SEC23A, PPP2R2B, MBOAT1, IGHMBP2, FA2H, CPM, STRADB, TNS3, PIK3CB, PTAFR, LHX2, ALDOC, VIM, PRRX2, DCN, USP1, PAPSS2, CIB2, APOBEC3C, FSTL1, SMARCD3, SPOP, PTPRK, ZFP36L2, SORBS2, TBX3, ARHGEF16, TENT2, CDH3, PIK3R1, SPTBN2, TNS4, PTGFR, MAPRE2, RUNX1, PPARG, EDEM2, COL12A1, LTBP1, TSPAN9, GNG11, SHISA4, CLGN, MAN1A1, IL18, EFEMP2, UBD, SPTSSB, UPP1, ICA1, CLIP4, SMPD1, IGF2R, KANK1, MMD, SRSF8, CCN1, CAB39, PLS1, ZCCHC24, ADRA1B, ZFYVE1, EPN3, WNT10A, PI4K2B, EIF4G3, CYB5A, OR10J1, VARS2, FAHD1, GLMN, TSPAN13, STRIP2, CA2, MORN2, MYO5B, MYB, IGFBP7, ANGPT1, SMO, PRDM13, FOXA1, ST6GALNAC5, STK3, STAT4, PRSS16, CEP97, RHOU, TRPM7, GGCT, TMOD3, SULT1E1, SORL1, CLEC2B, PPFIA4, SLC27A2, NFE2, TSPAN3, CDH16, EMP1, TFDP3, PLAAT3, ZNF526, AQP1, SRP9, LAMP2, ST3GAL5, ACOT11, GALNT3, PLP2, IRX3, ITPR1, TSPAN6, CNNM4, FAM107B, ADGRG6, PIERCE1, GLDC, HSD17B11, PSMB9, CDH2, INSIG1, CRB3, ACOX3, RDH10, BRD4, ARPC5L, LAMA3, LPL, EPCAM, SLX9, OVOL2, HOXB7, C10orf95, BEX3, NKX2-5, MXD3, RRAGD, IER5L, UROD, COL27A1, SEMA7A, CCND1, ARHGAP27, CRLF3, UGCG, SNAI2, BHLHE40, SLC26A11, ZNF503, CTNND2, DSG2, ENPP5, TNFAIP3, KRT9, PVALB, ADGRL2, AKT3, LAMA4, JUP, TXNDC9, CHST6, DPEP1, DGLUCY, ZNF550, PALM, ARHGAP11A, RECK, FUT3, ZNF281, BATF3, LRRC8A, SH3YL1, MRPS11, STK26, CARD6, EED, PPDPFL, GALNT12, ADIRF, EXPH5, BASP1, DMBT1, SCG3, COL17A1, PTPRF, NAGLU, FPR1, SLC7A2, FERMT1, EBF1, GRB7, ZSCAN16, HSD11B1, IL11RA, C14orf132, BCHE, GDPD5, DDR1, C12orf57, INA, FAHD2A, COL1A1, ICAM1, GGT5, PGM2L1, SUMO1, FZD5, SERPINB5, KIF3B, SMAD9, PDLIM3, WSB1, SNX9, SORBS3, JAM2, PRICKLE1, CLTB, ADD2, SLPI, SLITRK6, HMOX1, ZNHIT1, PCDHB11, RASSF4, IGFBP4, PLEKHG2, S100A9, INPP4B, EPDR1, ARMCX1, RHPN2, SMNDC1, F11R, KRT83, QTMAN, RNF144A, ZNF451, TFPI2, PLOD2, RNF138, PHYH, PGRMC1, RPS6KA3, PFAS, CHMP4C, SPRY2, GDF11, KLF2, ADTRP, OPRL1, RAB25, SFRP1, ANXA8, RPS27L, S100A3, RASGEF1A, ARHGAP17, BET1L, APOBEC3F, GREM1, FBN1, SELENOM, CMTM4, GOLIM4, CTSZ, TUBAL3, PREX1, CPEB1, RTCA, ENSA, RNF130, OCLN, CERK, BDNF, CXCL2, SPATA6, MAP3K12, ZNF556, MME, EIF3G, SLC2A1, BIRC3, COL5A1, TFPT, MAPK13, L1CAM, HAS2, ELL3, IL1A, HSH2D, AP1S2, PRSS8, CCDC85B, S100A8, ZNF469, IKBIP, COL6A3, GDA, HIPK2, FTSJ3, IL4R, IL6ST, LATS2, PXK, DENND5A, AR, DMKN, LCA5, RABAC1, CPQ, PLK3, METRNL, DSG3, CLDN4, TPD52, SLC16A5, ATP1B1, CRYBG2, EIPR1, FBP1, HIF1A, MARVELD2, TSC2, SYT11, CREB3L1, FUT5, TMPRSS5, CXCL3, ATP5MC2, GSC, TSC22D3, TPST1, CYB561A3, NANOS1, MYO5C, NNMT, HOXA5, CLDN7, MAMLD1, C2orf15, SFN, LIN7B, SH2D3A, PKP3, FBXO7, PTPRO, PMAIP1, PORCN, MAP1B, GMPR, NHSL3, FKBP14, ARHGAP22, PTX3, PKIB, GRK5, LRMDA, IL6, LEMD3, TNFRSF21, CAV2, BIN1, GEM, F2RL1, CAV1, PHPT1, RAMP2, LAMC2, ITCH, ZNF3, ING2, PARD6A, ACO1, ARHGAP29, FAR1, CXADR, TP53INP1, HTRA3, AP1S3, TPM2, SLC22A4, QSOX1, NCAPG2, AP1M2, FOXO1, ADAM8, SNX10, PCNX1, KRT5, CEACAM19, CWF19L1, SNAI1, AXL, IFI27L2, SAE1, IGSF9, GAS1, KDM4A, ZDHHC11, RERG, KIAA0040, CNTN1, DDAH1, BMAL2, NPTX1, ERMP1, BMP2, LZTFL1, SLC25A4, GJB2, KBTBD8, BRIX1, PPA2, CD99L2, JARID2, WNT5A, SPAG4, TMC4, OSR2, ARNT, FAM117B, ADGRA2, CTNND1, SLC38A6, F2, RAB17, MAP7, CDS1, NID1, INHBA, RNF213, NDFIP2, AIF1L, DACT1, BIK, USP18, S100P, PEPD, IL23A, UCHL1, DZIP1, PRRG4, SMARCA1, FAM3C, NDUFB11, LGALS1, SEMA3A, MARVELD3, MBD2, MAGED1, SHROOM3, CORO6, TM7SF2, ST14, LITAF, HTRA1, SET, MIA, ANK3, SNX6, C1S, KCNK5, COL4A1, PJA2, MGP, FGFBP1, EMB, CSRNP2, MTUS1, RORB, FGD6, GPR108, KDM4B, DRC10, MPDZ, TACC1, QKI, HRK, VCAN, PPP1R16B, TRPM4, GJB5, STYK1, IL22RA1, CDKN2C, CNRIP1, SUPT6H, CCDC80, DAPP1, CLTCL1, CDH1, ALDH1A3, KRT15, IFFO1, SLC7A8, SPOCD1, KRT19, ITGA5, B3GNT3, KIF20A, NDRG2, SCAMP3, ST3GAL1, L2HGDH, SDCBP2, HS3ST1, PCDHB14, SLC25A19, C1orf116, TRAP1, DERL3, NMNAT1, PTPRE, LHFPL6, PNMA5, MST1R, SSPN, CYP4B1, SLC18B1, PELI1, AGPAT5, GRB10, MAL2, TMPRSS4, PDE3A, COMT, LAMC1, TNFAIP6, SPINK1, DNAJC1, GAREM1, FAM168A, BHLHE41, HDLBP, SLC27A1, ACOT2, NFKBIZ, BLOC1S2, SOX5, YPEL4, ZNF165, LMAN2L, HLA-DQB1, CPNE7, TVP23B, CDH11, GCAT, ITGB4, HSD11B2, ALKBH7, TACSTD2, CLDN14, CELSR3, ITGA6, ALPP, HOXD8, BEX1, TMEM14A, PLCG1, PRPF3, SHOX2, EDNRB, ATP8B3, DLX1, TRNT1, EPHB3, C1R, PHACTR3, KRT6B, ELMO3, DPYD

Column: 10549_2013_2743_MOESM2_ESM.xlsx-Basal-like_and_pL-Unnamed_5
Caption: Supplementary material 2 (XLSX 1179 kb)
Genes (940): ABCG5, RPS4Y1, SYTL2, HSD17B11, PLA2G12B, PPT2, LDHA, KDM5D, GLCCI1, ST3GAL6, ALDH1A1, PSORS1C1, MYLIP, ACP5, DDX43, CNTNAP1, FMN1, THOC7, APPBP2, CEP83, CHMP4C, GSDMD, HBD, TJP2, ACO1, HNRNPA1, PDCD6, ACRBP, PLSCR1, RAMP3, EVI2A, ORM1, RASSF2, SLC31A2, FAM216A, GTF2F2, EPB41L3, MIDEAS, NAV3, RHBG, BNC2, LTBP1, SLC6A3, RARRES2, CNPY2, BNIP3L, CDH18, REEP3, ACTN4, HYAL1, ADGRF1, COXFA4L3, CYP1B1, APOM, SLMAP, ATP5F1B, CYP2F1, CDH3, MPST, AHSG, OCA2, NARF, RRAGC, LAMP5, FRMD8, LRMDA, COX6C, ADAMTS1, S100A16, CWC27, KPNA1, PTPN2, NXF3, ADPGK, LRRC15, SYNDIG1, SERPINB2, AFP, TFF3, CNFN, IRAG2, SLC38A5, CD70, CENPH, SLC16A6, PRSS2, APBB1IP, NR2F1, NANOG, CD69, ZNF71, EFNB2, TACSTD2, SCD, VRTN, LIMK2, GYG2, ROMO1, PRSS21, FBP1, MAP2K4, DCAF7, AKR7L, PROSER2, POSTN, MMD, H4C2, BEX1, PPP1R14A, HAVCR2, LZTS1, MGST1, HBZ, PLA2G4A, ODC1, UGT2B10, ZBTB45, F2, CPN1, CLIP1, FOXA1, ADH4, HEXB, PRIMA1, CD28, ITGB6, BTK, RBP4, GAMT, JPH2, ATP1A2, MTF1, EPHB3, VAMP8, GPC3, CBLC, CDS1, MST1, SEC23A, PTPRZ1, NTHL1, STARD3NL, JDP2, APOB, RASIP1, PRKCB, CD3D, NME1, FAM120A, TULP1, LOXL1, APOC3, FTCD, CA5A, NRN1, PTGFRN, CORO1A, FOXA3, DERL3, PORCN, SGPP2, FTH1, MRPS25, DDB2, SBNO2, PITPNB, CTAGE6, H4C9, PMEL, TRIM33, MRPS27, AGMAT, RNF39, ATM, PTPN14, JADE1, COL9A3, SPINT1, RARRES1, REEP6, ETV1, VCY, SLC8B1, PASD1, FBLIM1, PGC, FN1, GNG13, PSMD6, ZNF133, TFPI2, NFIB, RAPGEF6, ACVR2B, RAB27A, CD1C, MAGEA3, MIA2, ISL2, ANK1, RNPS1, UTS2, ONECUT2, PAH, ARHGAP4, APOA2, PLPP1, NAP1L1, DHFR, ENAH, AQP10, CCN5, A1CF, NAP1L4, CCND2, BCOR, XK, MANBA, NDUFAB1, A2M, LEAP2, AMBP, DPPA4, USP43, ARID3B, CCDC6, STXBP2, CTTN, LIPC, ANXA8, RHAG, EXOSC1, MYO1B, TNFRSF10A, TNFRSF17, SAA2, MARCO, ABCC6, CSPG4, ALAS2, UGT2B7, SDF2L1, STAR, SERPINA11, APOC1, NENF, AP1S2, TRIM47, IFNLR1, C5, FGL1, TBX19, EVPL, MRPL42, IGLL1, PSMA4, UGDH, ENO3, NUP43, HOXB9, CYTIP, DCDC2, SHROOM3, DNTT, RBM22, KPNA4, GINS4, CD14, RELB, RCBTB2, RPA2, UGT2B11, BCL3, TNFRSF19, MARCKS, PRSS23, RIOK3, LYZ, SPANXC, EGFL7, SKIC8, ZNF354A, RAD51C, SPP1, JCHAIN, DUT, IL27RA, CEBPB, SH2D1A, PI15, CTHRC1, SLC39A6, CRYBB3, TRIM69, TSPAN8, AJAP1, KRT5, MAGEC1, EVL, PCP4, EPO, ZAP70, RAB33A, PNMT, LIMK1, USP32, HHIP, ASB9, GRIK5, SQOR, PFKFB4, GAGE5, OVOL2, ATIC, PGAM1, FST, RTKN, APOA1, IGSF10, THBS2, TRIM11, GDF11, KNTC1, CALB2, RIPK2, TNNI3, PVALB, FTL, GAB3, GMIP, ECI2, CTNND2, PSG2, CACNA2D4, CPS1, MRPL20, XRRA1, HAGHL, NINJ2, WWC1, SERPINA7, TSPO, RGL4, FUCA2, SYNC, ONECUT1, RAB35, MRPL17, FAM78A, RGN, FLI1, CLEC3B, SIDT1, IGDCC3, OR11A1, KATNBL1, TFCP2L1, RNASET2, ALDH1A3, ABL2, CYFIP2, HAGH, LSR, PKIA, PDZK1IP1, EAF2, ZMYND15, TGM1, SMAD9, CA14, PSMB5, CD8B, OSTM1, POLG2, SLC13A5, KCNQ2, ZCCHC9, KRT13, PATJ, PPP1R14C, C14orf132, CDC42EP2, FERMT3, FGFBP3, SPANXB1, CLDN7, MAP1A, CATSPER3, BCL11B, HTR6, SERPINA1, FABP1, PGK1, RBPJ, APP, TEAD3, NUP37, ADAMTS10, MLANA, ZNF574, CITED4, PDK1, PCOLCE, NEU4, SPTSSB, VCPIP1, NQO2, MAF, CRB3, JAKMIP1, FOXF1, KRT16, F10, PREX1, PDXK, AGR2, PKP3, HAPLN3, ZNF644, OARD1, NR1H4, ATP5F1E, H4C3, PLOD1, MYADM, HGD, GJB1, BLOC1S1, PUDP, MYO6, P3H1, SAMSN1, STS, ARHGAP8, GPR160, SMARCAD1, MX2, PPP2R3A, FOXA2, NDUFB11, NR0B1, FOLR3, MAT1A, TDRD9, ZBTB7B, CGA, MRPL28, CTCFL, CD1B, LY86, LRRC17, SAV1, IRF4, MMP7, DDX3Y, MRPL27, HAS2, STARD7, KRT9, PRAME, POLR3K, GAP43, LAPTM5, FUS, SPANXA2, HIC2, SPINT2, ANAPC5, CDT1, COLGALT2, HSH2D, COPRS, SERPINF1, B4GALT5, LOXL2, HAMP, PPP6R1, TINAGL1, SLC41A1, CD3G, LOXL3, FXYD2, KCNH2, DENND1C, C1QTNF3, ETV7, HPS3, ATP11A, SNCA, CREB1, PIM2, ITGA4, ASB3, POU2AF1, FCHO1, SOCS6, ST6GALNAC1, CD96, DSC2, AAAS, ACTR1B, CALCR, MS4A4A, STRADB, MOB3C, TNFRSF8, NPY1R, TTR, KRT6B, AGR3, SAA1, H4C13, MITF, GNG4, P3H3, CCP110, PTGES, PTH1R, HPR, IRX3, NFKBIL1, SLC26A5, MOXD1, SS18L2, LCK, PIEZO2, RHOV, HEMGN, BAIAP2, HBQ1, GHRHR, ZNF165, TRPV2, CACUL1, CDK6, LCN2, SLC2A13, VCL, MPP1, USP51, DPEP1, NDN, PRMT6, ACKR3, POU5F1, VIL1, MAGEA12, ITGB7, EMP2, AKR7A2, NGLY1, CLTC, UBE2N, PALS1, SFXN2, SERPINA5, PEG10, B3GNT5, PECR, CTSG, F5, DNAJB1, SLC2A3, ACSM3, UBE2L3, S100A9, GATA1, IGFBP2, PPM1D, ARHGDIB, RCSD1, MLLT11, ASGR1, SLF1, RGS5, RAB18, IL4R, FAM162A, MRPL10, PTPN21, MAD2L2, ESR1, LDB2, H2BC12, ST14, FGD6, APOC2, IMP3, HR, DDR1, RHOH, GNG11, RPS6KA3, VKORC1, TYRP1, ITGA11, ST3GAL5, MAGEA2, ABAT, CEMIP, ADRA2C, AGT, PLA2G4D, DSG3, CRLF1, SPARC, KLRC3, HHEX, TRO, TRIM63, NR0B2, HPN, NKD1, SNRPF, DCT, PGAP4, PPP2R2B, FAM13B, PITRM1, SMC5, RFTN1, DSG2, TTC7A, CYBB, APOH, PAXIP1, VAV1, BLK, ZNF554, CD52, ZC3HC1, CD38, GAL, PCK1, FAM110A, C17orf75, ATP5PO, PARP16, NECTIN4, POGLUT2, GALK2, SOAT2, SKIL, TMC8, PIR, LCP2, GCHFR, SP5, ASGR2, LIN28A, UGT2B15, SSH3, YBX3, CD53, THBS1, ANXA9, IGFBP1, GNG12, CEACAM19, ARHGAP9, RASAL2, SLC7A2, ST6GALNAC5, IGF2BP1, ITIH2, PLEKHM1, GATA6, RPS6KB1, GDF3, MRPS11, NTS, E2F7, MGAT5B, STK3, HBE1, MFAP4, PDIA4, BCR, ZNF589, IRF6, PHC1, CTBP2, SEC14L2, SURF1, ITPKA, MYDGF, KLRC4, MAN1C1, CLC, ERP29, KIF1C, LAT, ITM2A, TMEM37, FGFBP1, TRIM16, SERPINE2, PTPRC, IQGAP2, PLPP7, LEPROTL1, SERPINC1, TAMALIN, GALNT5, CP, TRIM29, ADAM23, MYO1G, CADM1, NYX, THY1, VIT, RPA3, BBS4, TM4SF5, ZIC3, BLMH, RAB5B, FGFR4, BCAS3, ADAP2, CD33, SNX5, COLEC12, SEC11A, GMFG, SLC7A3, VCAN, CLIP4, SPTA1, SFRP2, CPB2, SMC1A, ETHE1, STK16, GDF15, PPDPFL, ANP32A, TMED4, PLP1, RORB, VCX3A, SHB, DUSP9, ABCB1, PCLAF, EIF1AY, TAC3, NPTX1, MAGEB2, MTREX, KLRK1, F11, ENPP1, ALB, SMN1, SGCG, SIT1, PSMB1, CDCP1, RPS6KA1, HPSE, CNOT12, SLC27A2, SALL4, C4BPB, ATP5MC2, MYOF, WNK4, SLC13A2, MYO1A, KCNK1, MCRS1, TAP1, IFNGR1, HEY1, MAGEA6, TMEM132A, GREB1, QDPR, TRIM37, SH2D3A, SCUBE2, TFF1, IFFO1, GPR12, ICAM3, KLK5, NFE2, UPK3B, KRT6C, STXBP4, CSNK1A1L, MS4A3, TBC1D7, CD99, FKBP1B, UROD, HS3ST1, FKBP11, ATRAID, NOXO1, SLC1A2, TSPAN7, CHMP4B, CTNND1, ESM1, TBX2, DCPH1, MYL4, SLC2A14, CD2, H4C8, BCAS1, PROC, GALNT14, CD1A, RCN2, PLEKHG3, MAL, BRCA1, IGFBP4, PAGE5, GAS2, CELA3B, CASKIN2, ATOX1, CRADD, DDX25, COL1A2, IGF2, CSAG1, PROM2, PPP1R3E, PRPS1, NPAS1, FUT3, MPZL1, DHRS2, PAGE1, DNPH1, FAXDC2, TFB1M, PPP2R3C, KHK, PHACTR1, CDC42EP4, VCX2, ENPP3, CTTNBP2, CLEC2D, MAGEC2, CCR1, NCKAP1L, GIPR, PLEKHF1, NHSL3, TNFAIP2, TYR, DSCAM, DLK1, SERPIND1, PLAC8, TF, ENO2, SECTM1, HBG1, CLGN, SEMA4D, MYB, ITIH3, WFDC1, PCOLCE2, TUBD1, ZNF526, TICAM1, C1orf116, ADGRE1, MND1, GGT5, CD247, VRK2, QPRT, PDZK1, PRODH2, PTX3, GPX2, AIF1, GSK3A, IFT22, EXT2, ZNF524, CARD19, PRRG4, ABCB6, FHL1, CXCL16, IFNAR2, SPCS1, ENO1, SOX2, NUDT13, ITFG1, BRF1, RHOBTB3, N4BP2, PLCXD1, HCLS1, CRHR1, NDUFB10, ZDHHC9, SH3RF2, DNMT3B, CHTF18, RHCE, ORM2, STAG3, EHD1, REPIN1, KLHL6, ST6GALNAC3, TCF7, NDP, FGG, CCDC88A, S100B, ZNF207, GPER1, ADA, ARHGEF5, ATG10, HMGA2, PHF2, LGALS7, KRT7, C2, PRDX4, PDE3A, PPP1R13L, CASP9
